Paper: PMC3353197
Gene lists read by software from the paper's tables and supplementary files (Rummagene). Names were converted to human gene symbols, whatever the organism studied; row order is not kept.

Column: 1471-2164-13-143.nxml--Symbol
Caption: Of 21**3**  Functions of the 10 most differentially expressed genes in ILTV vaccine infectionC1QTNF3 (CTRP3)AQP5CCKSPINK5THBS2PPIFVLDVRNMUADAM28FST
Genes (8): ADAM28, AQP5, CCK, FST, NMU, PPIF, SPINK5, THBS2

Column: 1471-2164-13-143-S2.XLS-Sheet0-Symbol
Caption: not shown. Data analysis using one-way ANOVA with the JMP Genomics 5.0 and a **2**  Additional file 2All 213 differentially expressed genes collected by IPA program. The gene expression levels at all time points were determined by log2 fold change. All gene symbols and gene names were generated based on the IPA database and confirmed with the Unigene function of NCBI  Click here for file
Genes (200): ABCC2, ABHD17C, ACAD11, ACBD7, ACOT8, ADAM28, AGRN, AK5, ALDOB, ALG10, AMY2A, ANAPC4, ANKRD1, APCDD1L, AQP5, ARHGAP15, ARL6IP1, ARSH, BATF3, BBOX1, BCL2, BMP2, BMP3, C1QTNF3, C3, CACUL1, CCDC80, CCK, CD28, CD9, CENPH, CFAP210, CHMP4C, CIRBP, CLBA1, CLK4, CNOT9, COA8, COCH, COL4A3, COL5A2, COL6A2, COL8A1, CPSF6, CRH, CRYZ, CTHRC1, CTNS, CYP1A1, CYP24A1, CYP2C18, CYP4V2, CYTL1, DCLRE1A, DCX, DDA1, DDX4, DGLUCY, DIPK1B, DNAAF11, DNAJA1, DNAJC19, DNER, DRAM2, DUSP26, EFNA5, EGFL6, EGLN3, EIF1B, EMP1, EPHX2, ERAP1, ESRP2, F10, FBLN1, FHL2, FKBP5, FLCN, FMOD, FN1, FST, GASK1B, GCHFR, GEM, GJA5, GJB1, GLDC, GLRX, GNAI1, GPX7, GREM1, GRPEL1, GSTA3, GSTT1, HNRNPD, HS3ST1, HS6ST1, HSP90AB1, HSPD1, HTATSF1, IKBIP, IL6, INHBA, ISM1, ITGA11, KATNBL1, KCNAB1, KCNJ8, KLHDC8B, KRT23, KRT75, LHFPL5, LMO2, LRATD1, LRRC3B, LRRC59, LSAMP, LUM, MANBA, MBL2, MCUB, MEI1, MGAT3, MIMS2, MMP23B, MMP7, MPP1, MPZL3, MUSTN1, MYH7B, MYL10, MYL3, NASP, NCOA7, NDP, NECAB1, NME6, NMU, NPTX2, NPY, NR2C1, NRSN1, OSTN, P2RX5, P3H1, PARL, PDGFC, PDK4, PHYH, PLTP, POSTN, PPIF, PRNP, PROSER2, RAB32, RAP1B, RDH10, RGS20, RILPL2, SARAF, SDF4, SERPINA10, SFRP2, SH3BGRL2, SLA, SLC25A47, SLC37A2, SMURF2, SOCS1, SOCS2, SOD3, SPINK5, SRP9, ST6GALNAC1, ST6GALNAC2, SYNDIG1, TECPR1, TFPI, TGFB2, THBS2, TM7SF3, TMEM116, TMEM268, TNFRSF11B, TNFSF10, TNFSF15, TRIM37, TULP1, TYRP1, UGP2, UGT1A1, VEGFD, VIPR2, VLDLR, WWC1, XYLB, ZBTB16, ZGRF1, ZNRF2, ZP4
